Paper: PMC12926789
Gene lists read by software from the paper's tables and supplementary files (Rummagene). Names were converted to human gene symbols, whatever the organism studied; row order is not kept.

Column: v1.xml-Table_1-ID
Genes (11): C6, C5, SUPT20H, C12orf57, BBS9, C4A, C2, C7, PLAC8, C9, C3
